Paper: PMC2906474
Gene lists read by software from the paper's tables and supplementary files (Rummagene). Names were converted to human gene symbols, whatever the organism studied; row order is not kept.

Column: 1471-2148-10-186-S1.XLS-full-Gene
Caption: The site-based search for genes under positive selection returned **1**  Additional file 1list of all analyzed genes, scores and annotations  Click here for file
Genes (1170): ILF3 H3-3B SAT1 HCK IL4R HGS SOD3 IL7 MAN1C1 PSMA3 PDCD6IP ITCH HLA-DOA MAPK10 HLA-DMA ARHGEF6 CALM3 TAF13 CLCA2 GYPA IFI44 ICAM1 GTF3C4 SSB MYH7 TAF7 ARHGDIA CSK BAX BTRC POLR2H NELFB ACTA2 EIF4G1 SEMA4D ESR1 FBXW11 PIP H2AZ1 TUBA3C FCER2 HLA-DRB1 BCL2A1 UBP1 ENO1 DEFA4 VEGFA PTMA H2AC11 AIMP1 ARF6 HSPA1A NCOA2 GRIN2D EIF2AK2 OPRK1 EZR SLC22A2 AGFG2 HSPA2 APP ACTN4 COL4A2 MT1B LCP1 LAMA2 DIABLO EIF5B PRKDC VAV1 SKP2 KCNN2 TNFSF13B GPR15 DNAJB2 FBP2 POLR3H AP1S3 NOX4 CHMP4B RAC2 TNFRSF1B SMAD2 SERPINB2 SLPI PDE1A HMOX2 GLT1D1 EIF5A CD33 PSME4 PRKACA LAMB4 MANEA SPTB SDHB PRKCA TNFRSF1A PRKCZ PLA2G10 TNPO1 LDHB PHKA2 GTF3C1 TNFRSF10B ST3GAL4 AMD1 TUBA8 KPNA1 CDH1 SDCBP BMP2 LMNB1 CHUK PLA2G6 GTF2F1 TWF1 NMT2 SOCS1 RAD17 TUBB8 DPT IL6R PXN NELFA SSBP1 FOS C3 HSPA6 PABPC1 KARS1 CREB1 PDE10A CCL20 POLR2L CD74 SUPT5H IL7R DFFB PIK3C2G LMNB2 KPNA3 TCEA3 CHRNA1 CDK5R1 IL1R1 APOBEC3F FCGR3B ITGA4 HSF1 DPP4 PDE4A HLTF ZAP70 SST CCND3 CDC20 PTPN11 CTNNA1 ELL CYBB ARHGEF7 MDM2 TGFA MT2A P4HB H2BC21 TUBB1 TGM3 GPX6 TPM3 PDE11A APAF1 NFIC TGFB1 MAN2A1 ERCC2 CALM1 GBA3 MAG YWHAH SOD1 RFC5 CD207 RFC4 SMARCA4 PDE4C CHST6 PTK2B DNAJB1 ALOX5 CSF2 ITPA MAN1A1 NR3C1 GRIN1 PSMC4 NCF1 CDK8 TRIM5 ITGAX TNF H3C1 RPL5 PCNA BCL6 CPT2 SMAD4 SNRPD3 H3C4 MYH10 VDAC1 PRSS2 SMPD4 TRAF1 AICDA MAN2C1 TAF12 C5 HSPA9 TAF5 ADCY6 CD3D GLRX5 FKBP1A H2BC12 TIMP1 PLA2G4D TAF15 GRB2 CDC42 HDAC1 PLCZ1 SHC3 TH ABCA1 LAMA5 B3GALT4 H3C3 SLC25A4 PDIA2 PSMD12 NUP62 PPP2R5C GLI2 MAP2 GPX7 PCSK7 IGF1R SLC5A1 GRIN2B GPI ITGB4 EIF2S1 CCR4 FCGR2B SRC MMP3 CD180 CEL TNFSF14 H2AC17 NFKB1 DDX1 CCNT2 PRKACB BMPR2 CASP1 SDC3 APOBEC3D KCNN3 PPP1CC CD3E CCNO ATF2 HMGA1 REL MYH14 ABCC1 IFNA7 GRM1 OCLN NUP153 TNIP1 ISG15 CBX5 NUCLEOLIN SNRPA1 PDE4D ADCY3 ACOT8 CXCL12 KCNK3 PLCH1 PTBP1 PSMD5 TAF8 PSMB9 NOS2 CYP27B1 PRKD1 AKT2 SLC7A5 AP1B1 HSPA4 HLA-B MTDH TCEA2 EIF2S3 TAF6 RFC3 GADD45A GTF2H3 POLR2F AP1G2 CD40LG CD40 POLR2E CLDN7 CYC1 B3GALT5 BID GANC INPP5E CHST5 TGM7 PRKAG2 CD1D C5AR1 CAV1 KPNB1 HFE HLA-DPA1 MAN2B1 TOP1 PPP3CA NFATC2 PPP2R2B MAPK3 NR4A1 TFCP2 PLCB1 MMP7 CEBPB BCL2 AP1S2 CASP8 JAK1 CPT1C DICER1 CCR2 LAMA4 HLA-C PIK3R1 PPBP CREBBP HLA-DPB1 PRKAR1A IGF1 PLEC ATR ST3GAL1 NR2F1 RB1 H2BC9 PDE1B MARCO SRSF1 ITGAM ZMYND8 HLA-DQA1 TUBA1C EEF1D STAU1 PSMA5 IL15 GATA3 HSPA1B FCGR3A PRKD3 CSNK2A1 PSMD13 PPIB COL4A5 GPX2 IFNAR1 RPA4 ST3GAL3 POLR2C PRKCG MAPK13 CREM CCT4 HRAS H2AC12 AP2B1 PSMB6 PSMB2 H2AC8 IDO1 AP2S1 TFAP4 HLA-E DFFA ERCC3 POLR3K G6PD POLR3B HDAC6 NFATC4 APOH H2AC6 H2BC5 RAN POLR2D GTF2B PPP2R1A PAPOLG CHST3 ATF1 PSMB7 B4GALT4 PRKCI CHST8 SPTA1 MYH9 PSMA7 POLR2A PSME2 APOA1 RDX POLR2K CHRNB1 PLA2G12A RAD51 H2BC17 SLC7A4 TNFRSF10D CIITA TUBA4A SMAD6 DSTN XCL1 PLA2G1B ATP6V1H PRKAG1 SELL SFRP1 RPS6KB1 CETN3 SRSF2 COL3A1 CCL21 OAS1 MT1E FETUB DR1 CCNB2 ADCY7 AP2A2 CCNE1 ALPP VPS28 FBP1 IFITM1 FLT1 DES SMAD7 NCOA1 ELANE ELOB AP2M1 H2AX MGAT4B IL1A IL12A PPP2R3A OAS2 PSMB4 BIRC5 H3C6 TARDBP POLR3F PAFAH1B1 H4C14 RFC2 PSMB10 SPTBN1 AIFM1 TUBB2A CHMP4A H3C10 PURA H3C11 ADCY5 MYC NELFE GRIN2A PLCB2 ITGA6 GPX5 NUTF2 TP73 CPSF3 MAPK1 TPST2 FYN H4C7 PLA2G4F ELK1 OAS3 POLR3D EGR3 SDC1 LAMA3 PLS1 CTSD ANXA2 LAMB1 CD27 PIK3C3 FGF2 H2AC1 PPP2R5D CFL2 CMKLR1 KAT8 STAU2 CASP9 B4GALT2 CD81 PDE8A ERAS PLCG2 PPP1CB CDK5 HARS2 ITPR3 CDK7 H2AJ ZBTB7A RABAC1 PTGES3 SGTA COL1A1 DOCK2 LAMP1 CBL TUBB2B CD3G CCL2 RASGRF1 CD80 TP53 PSMD4 KCNMA1 CCR6 CHRNB2 WASL H2AC18 NSMF HMGCR COL4A1 EEF1A2 PDIA3 CSNK2B NEDD4 EED FCGR1A CCNB3 YBX1 CALR PSMF1 CETN2 IPO5 PPP1R8 GTF3C5 ADCY4 INS PTK2 CHMP4C PPP2R5E PLIN3 MME LMNA FPR1 TLN2 NOX3 IL2RG TGM1 SNRPB ITGB5 APOBEC3B FN1 PTEN SNRPA MAPK14 PSMC6 CD38 KIF4A NLRP1 SNRPD1 C1QA PIK3CD TGM5 ADA APOBEC3C ALPI GSN POLE MED21 NCKAP1 BCL11B MAP3K5 CAMK2A IFNGR2 C1QC PLS3 NFKBIA RFC1 MAPK9 PIK3CG ELOC NOS1 TUBA1B PRKAR2B EPO PTCRA CCL8 FPR2 TNFSF11 SNW1 YWHAQ PLA2G2D NUP214 PLA2G2F MKI67 IFNG H4C9 KCNMB4 DDIT3 MAP2K1 MMP9 BTAF1 FLNA UBC POLR3G PML VIM SNRPB2 HSPA14 SUPT4H1 AP1M2 SREBF2 HSPE1 LAMC3 SHC1 RNGTT SPTBN5 UNG CANX PCSK1 CLEC4M CLCA4 B3GALNT1 ORM1 MAPK15 CCNH HNRNPA1 PCK1 MAPK6 CAPN3 CSF1R HAT1 SMPD3 KAT2B NFKB2 XRCC6 PRKCQ SP3 IL2RA NF2 CD79B TNFSF10 CPT1B BSG GLT6D1 ADARB1 GABRP GH1 CALM2 PLCB4 ITPR2 EDF1 PTGES MAP1LC3A MANBA GTF3C2 GRIN2C MT1G SP1 KCNMB2 KPNA6 NAP1L4 HLA-DQA2 UBA1 GULP1 APOBEC3A PTPRO THBS1 HLA-DMB H2BC11 CCL1 PLA2G2E PLCD4 MAPK8 BIRC3 HLA-DRA HLA-DRB5 MAP1A CDK4 METTL1 ACTC1 PIK3CA SMARCB1 TRADD PRRX1 AGFG1 KPNA2 TRAF4 GAS1 LRP1 EEF2 B4GALT6 IRF2 AKT1 ITGA3 POLB PSMC2 PTGS1 CCL22 ITGB3 UBE2L3 PDIA5 RAC1 TJP2 TCF4 NFATC3 CHST10 TGM2 ADCY8 ACTG2 TUBA1A CD9 SLC6A3 GPX1 MYH6 C1QBP CDK9 H2BC13 PRSS1 SMUG1 RAD23A CD86 SUMO1 CCR5 PSMD9 SART3 SMPD2 BIRC2 TERT CCL3 ADAR MT1H BCL2L1 CFP CD8A RPA2 KAT7 PSMD10 CHEK1 MAP1LC3B GSK3B IL2RB MGAT5B GTF2A1 BCAR1 PHKA1 ACTN1 EIF2S2 TFRC POLR3E PSMB8 VPS37B PIK3R2 H2BC1 PCSK6 CD4 GTF2E2 IFI27 TCF3 H3C7 SERPINA1 VCAM1 HNRNPK PLA2G3 PSMD1 GRINA PLCH2 MAN1B1 MKNK2 CD22 ACTB PSMD2 NFKBIB ACTG1 MAP2K7 PAPOLA CXCR4 FUT8 CDC37 PAWR YWHAE UBB H4C16 SDC2 KIF2C VTN PLAUR NEU2 KLF9 EGFR CMKLR2 CCL11 TXN AP3M2 FGF1 PRMT6 EDN1 PPP3R1 E2F1 PAK1 UBE2I POLR2J MT3 KRR1 COL4A4 TUBB4B PTPA GLT8D2 ALG13 GPX4 PLA2G5 PSME1 H3C14 H4C5 IRF3 HSPA5 CD209 MRC2 IL12B FCAR PDIA4 LTA IRF1 CTNNB1 ALPL SERPINE1 GRIN3A NOX5 MT1X CCNA1 YWHAZ CCNA2 FAS SYNPO H2AC16 SF3B4 SMAD3 SPTAN1 CLTC MX1 CCNB1 PSMA4 PSMB5 THY1 COL4A3 SOD2 DMBT1 TNFRSF10A LRSAM1 KCNN4 RANBP1 CHST7 A2M FOXO3 RAB11A PRKCB ENDOG ATF4 CHST2 CLDN1 SLC22A1 MDFIC MAX ARF1 ITGA5 MAPK11 HDGFL3 IL1RN LGALS1 PPP3R2 GTF2H4 ACE DDX3X HSP90AA1 PPP3CC RNF216 ATM BBC3 LDHD MAPK4 PDE3A HLA-F LDLR LIF NNAT MT1F ITGB2 RPL3 FCGR2A ADCY9 CDKN1B B2M PAEP CD247 ESR2 CD151 STAT1 CD14 AP1M1 TLR4 GATA1 PLCG1 TRIM32 CLDN5 ADCY2 HTATSF1 MT1M MAPK12 PSMC5 APOE POMC NFATC1 GTF2F2 TNNC2 AP3D1 PRNP IL13 SP140 GPX3 SRF OPRM1 KCNMB3 TUBB3 BMP1 MGAT4A C9 MMP1 HIVEP1 NEU3 CHEK2 PPP2R1B PSMC1 TGM6 SUB1 PDE2A SDC4 VAV3 GTF2A2 GAA MYH11 TAP1 CD28 CD83 TAF9 ZEB1 FLNC PTBP2 HLA-DOB PCSK5 IRF7 ITGB1 MYH13 LTF TCERG1 COPS6 EGF GSS EEF1A1 YWHAB KPNA4 AP1S1 SRSF7 WARS1 SELE PPP2CB NUP85 SCGB2A2 CSNK2A2 ITGAL PLA2G7 CHST9 VIP ARHGEF1 MAP2K2 NPM1 PDIA6 PLA2G2A C4B MAPK7 TBP RPA1 CD69 CXCL10 CDK2 CASP6 AP2A1 LGALS3 KPNA5 IL1B IL2 TCF7L2 EP300 FURIN H4C8 ISG20 UGT8 IL4 SP110 PDE7A H4C3 PDE4B EGR1 LMAN1 ID1 RAF1 KCNN1 H4C6 B3GALT1 CASP3 BANF1 H4C1 PPM1F STAT6 CUL5 TAF1 XRCC5 MNAT1 VDR PPP2CA TUBB COLGALT1 PLCE1 TIMP2 KHDRBS1 ABCE1 IL3 RACK1 RHOB CDKN1A GZMA CCL5 XPO1 B4GALT3 YY1 TBX21 H2BC14 MGAT2 ARC CXCR3 RBX1 CCL4 FASLG CD63 MAN2A2 HINT1 PSMD8 MOGS HSPD1 NDRG2 APLN PRKAR1B CCNT1 RBL2 MACROH2A1 SPTBN4 EMD CCL7 HSPA12B NOS3 IFI16 CD8B PTPRB LYN GTF3C3 KRAS BCL2L11 SLC35A3 IFIT3 TARBP2 NOX1 PRKCH NEU1 GTF2E1 PSMA6 BRCA1 POU2F1 PLA2G4C HSPA8 CTLA4 ITGAV CTDP1 ADARB2 PSMB1 VAV2 SRSF5 EIF4E TAF4 MTOR TAF11 APOBEC3G FCGRT JUN ADORA2A H2BC15 PHKB NELFCD PAK2 PCNT MT1A MMP2 POLR2I PDCD11 MT4 IKBKB PTPRA JAK3 KAT6A CX3CL1 CCNC CDC25C HLA-A PRKCE MSN TCEA1 SNRPD2 H4C13 NDRG1 CLCA1 HSPG2 TJP1 MAP1LC3C IL16 H2AC20 E2F4 SELP H4C11 TPM1 TAF2
